Paper: PMC3203262
Gene lists read by software from the paper's tables and supplementary files (Rummagene). Names were converted to human gene symbols, whatever the organism studied; row order is not kept.

Column: 1479-5876-9-160.nxml--Gene_Symbol
Caption: of the microarray data revealed that 440 genes were affected; 378 genes were up-regulated, **1**  Genes exhibited the highest modulation upon V3 treatment in a CD4+ T cell enriched populationABCG1PGPEP1PTPLAPRKAR1BFCN1SPATA21FER1L3MYLIPS100A9
Genes (8): GAS7 HNRNPM IFI6 NFAT5 NOC2L NSUN6 SEPTIN9 SRGAP2

Column: 1479-5876-9-160.nxml--Gene_Symbol_1
Genes (9): ABCG1 FCN1 HACD1 MYLIP MYOF PGPEP1 PRKAR1B S100A9 SPATA21
